Source: Rummagene, which extracts columns of genes from supplementary tables. Genes are given as human symbols even where the study used another organism, and not in the table's order.

Genes (1772): A2M, A4GNT, AARS2, ABCA12, ABCB10, ABCC8, ABHD15, ABHD16B, ABI3BP, ABRAXAS2, ACAD9, ACADS, ACAN, ACAP2, ACAP3, ACOD1, ACOT11, ACOT6, ACP3, ACP5, ACR, ACSBG2, ACSF3, ACTMAP, ACTR5, ADAD1, ADAD2, ADAM2, ADAM23, ADAM32, ADAM33, ADAM8, ADAMTS1, ADAMTS14, ADAMTS4, ADAMTSL2, ADAT1, ADCK5, ADCY10, ADCYAP1R1, ADGRA2, ADGRD1, ADGRE1, ADGRF5, ADGRG2, ADGRG3, ADGRG6, ADGRL4, ADH4, ADHFE1, ADK, ADNP2, ADTRP, AEBP1, AFF2, AFF3, AFM, AGMO, AGR2, AGRN, AGXT2, AHSG, AIP, AK8, AKAP1, AKAP12, AKAP3, AKAP6, AKAP9, AKNA, ALDH18A1, ALDH3A1, ALG12, ALPK3, ALPL, AMHR2, AMPH, ANAPC1, ANGEL1, ANGEL2, ANGPTL7, ANK1, ANKLE2, ANKMY2, ANKRD24, ANKRD33B, ANKRD40, ANKRD53, ANKS1A, ANLN, ANO2, ANO6, ANPEP, AOPEP, AP1AR, AP5Z1, APAF1, APBB1IP, APBB3, APEH, APEX2, APOB, APOH, APPL2, APRT, AQP8, AQR, AR, ARHGAP17, ARHGAP20, ARHGAP21, ARHGAP29, ARHGAP30, ARHGAP32, ARHGEF11, ARHGEF12, ARHGEF17, ARHGEF25, ARID1B, ARID3A, ARID4B, ARMC2, ARMC9, ARNT, ARSK, ART1, ART3, ART4, ARVCF, ASAP1, ASB1, ASB10, ASB14, ASB17, ASH1L, ASRGL1, ASTE1, ASXL1, ATAD2, ATAD2B, ATE1, ATF1, ATF7IP, ATF7IP2, ATG2B, ATM, ATP10B, ATP12A, ATP13A4, ATP23, ATP6AP1, ATP7A, AURKA, AUTS2, AWAT2, AXL, AZIN2, B3GALT5, B4GALNT3, B4GALT1, B4GALT4, BAG4, BAG6, BAIAP3, BAK1, BAZ1A, BCAR3, BCDIN3D, BCL9, BCOR, BCR, BDKRB2, BDP1, BEST3, BFSP1, BICD2, BICDL1, BLTP3A, BMAL2, BMP2K, BMPER, BNC1, BOD1L1, BPI, BPIFB1, BPNT1, BPTF, BRD1, BRD10, BRICD5, BSN, BTG4, BTN1A1, BUB1, BUD13, C10orf71, C10orf90, C11orf87, C14orf39, C14orf93, C16orf46, C19orf38, C1QB, C1QBP, C1orf116, C1orf198, C1orf94, C21orf58, C2CD3, C2orf69, C2orf72, C4BPA, C5, C5orf63, C6, C6orf136, C8B, C8orf33, CA14, CA2, CA9, CABYR, CACNA1E, CACNG5, CACNG6, CAGE1, CALD1, CALHM1, CALHM2, CAMK4, CAMSAP1, CAMTA2, CAPN10, CAPN15, CAPN5, CARMIL2, CARNS1, CASKIN2, CASP6, CASQ2, CASS4, CATSPER4, CATSPERB, CATSPERD, CBLC, CBLIF, CBR4, CBX2, CCDC112, CCDC148, CCDC154, CCDC175, CCDC181, CCDC184, CCDC38, CCDC40, CCDC51, CCDC63, CCDC68, CCDC73, CCDC80, CCDC86, CCDC88B, CCDC88C, CCL17, CCNA1, CCP110, CCRL2, CCSER2, CD109, CD164, CD22, CD2AP, CD40, CD48, CD5, CD63, CDC25C, CDC42BPB, CDC6, CDCA2, CDCA7L, CDH1, CDH17, CDH19, CDH4, CDHR2, CDHR3, CDK5RAP2, CDON, CDR2L, CELA1, CENATAC, CENPC, CEP104, CEP126, CEP128, CEP131, CEP164, CEP290, CEP44, CEP63, CEP68, CEP70, CEP89, CFAP100, CFAP126, CFAP157, CFAP20DC, CFAP251, CFAP43, CFAP52, CFAP53, CFAP61, CFAP65, CFI, CFLAR, CFTR, CHAD, CHAF1A, CHAT, CHD1L, CHD5, CHDH, CHFR, CHID1, CHLSN, CHMP7, CHRD, CHRNB3, CHST12, CKAP2L, CLCN7, CLEC4E, CLEC4F, CLGN, CLIP3, CLMN, CLPB, CLSTN1, CMBL, CMKLR1, CNDP1, CNGB1, CNKSR1, CNNM3, CNOT12, CNTNAP4, CNTRL, CNTROB, COBL, COBLL1, COG1, COL12A1, COL14A1, COL15A1, COL16A1, COL18A1, COL19A1, COL1A2, COL22A1, COL23A1, COL24A1, COL4A2, COL4A6, COL5A2, COL6A6, COL8A1, COMMD3, COPG1, CORIN, CORO1A, CPAP, CPB2, CPD, CPED1, CPT2, CPZ, CRAMP1, CREB3, CRH, CRLS1, CROT, CRPPA, CRTAM, CRX, CRYBG1, CRYBG2, CRYBG3, CSF1R, CSF3R, CSN2, CSTPP1, CTSO, CTSS, CTTNBP2NL, CUBN, CWC25, CWF19L2, CYP17A1, CYP1A1, CYP24A1, CYP4F22, CYP4V2, CYP7B1, CYREN, DAB1, DAGLB, DAP3, DARS2, DBH, DBI, DBNDD2, DCHS2, DCK, DCLK2, DCLRE1A, DCST1, DCSTAMP, DDAH1, DDIAS, DDR2, DDRGK1, DDX18, DDX20, DDX27, DDX4, DDX60, DENND10, DENND1C, DENND2A, DEPDC5, DEPDC7, DGAT1, DGKH, DGKI, DHRS1, DHX34, DHX37, DHX57, DIAPH2, DIDO1, DIPK2B, DISP2, DKK2, DLEC1, DLGAP5, DLL1, DMP1, DMRT3, DMRTA1, DMXL1, DNAAF11, DNAAF5, DNAAF9, DNAI2, DNAJB4, DNMBP, DNTTIP2, DOCK1, DOCK2, DOK1, DOP1B, DPEP1, DPH7, DQX1, DRC5, DRC7, DRC9, DRD1, DRP2, DSC2, DSC3, DSCC1, DSG3, DTHD1, DTNBP1, DUOX2, DXO, DYDC2, DYNC1I1, DYNC2I1, DYRK3, DYSF, DZIP3, E2F7, EARS2, ECHS1, ECM1, ECSIT, EDRF1, EEPD1, EFCAB5, EFCAB6, EFCAB7, EGF, EGFLAM, EHBP1L1, EHD4, EHMT1, EIF2AK2, EIF2AK3, EIF2AK4, EIF2B4, EIF4EBP1, EIF5B, ELAC2, ELANE, ELF4, ELMOD1, ELN, ELP4, EME1, EMILIN1, EMILIN2, EML4, ENOX1, ENPP3, ENTREP3, EP300, EPB42, EPG5, EPHB6, EPOR, EPRS1, EPS15, EPS8L1, EPS8L3, ERAL1, ERCC6, ERCC6L, ERI2, ERICH3, ERO1A, ESCO1, ESPL1, ESYT2, ETAA1, ETNPPL, ETV2, EVC, EXO1, EXOC8, EXOSC5, F10, F5, F8, FAAP100, FABP1, FABP6, FADS2, FAM114A1, FAM117A, FAM120B, FAM124A, FAM131C, FAM135B, FAM13A, FAM151A, FAM162A, FAM184B, FAM194C, FAM20C, FAM227A, FAM227B, FAM3B, FAM81B, FAN1, FANCC, FANCD2, FANCE, FANCG, FARS2, FASN, FASTKD1, FASTKD2, FASTKD4, FAT2, FBH1, FBN2, FBXO42, FBXO5, FCER1A, FCSK, FDXR, FER1L6, FEZ1, FFAR2, FGA, FGD5, FGFRL1, FH, FHOD1, FIGNL2, FLAD1, FLT1, FMOD, FNDC1, FNDC8, FOXH1, FOXO4, FRAS1, FREM2, FRMD4B, FRMD8, FRY, FSD2, FSHR, GAA, GAB1, GAB3, GABRE, GABRQ, GALC, GALNT6, GANAB, GANC, GAREM2, GARIN3, GAS2L2, GAS6, GASK1A, GATB, GBA2, GCC2, GCK, GCNT4, GDF15, GDF9, GDPD3, GEMIN4, GEMIN5, GEMIN8, GEN1, GET1, GFAP, GFI1, GLB1L, GLE1, GLI3, GLMP, GLT1D1, GLTPD2, GMEB2, GNL1, GNPAT, GNRHR, GOLGA3, GOLGA4, GOLGB1, GOLIM4, GP6, GPANK1, GPAT2, GPIHBP1, GPNMB, GPR152, GPR153, GPR17, GPR183, GPR37, GPR55, GPR65, GPRC5C, GPRIN3, GPT, GRAMD1B, GRAMD1C, GRAMD2B, GRHL3, GRWD1, GSE1, GSN, GSTCD, GSX2, GTF2IRD1, GTF3C1, GTF3C3, GTF3C5, GTPBP4, GUCA1B, GUCA2B, GUCY2D, HAAO, HABP4, HADHA, HAND1, HAPLN3, HDAC6, HEATR3, HEATR9, HECW1, HEG1, HELB, HELZ, HFM1, HGFAC, HIBCH, HIVEP3, HMGCR, HMOX2, HNRNPH1, HPD, HR, HRH3, HSD17B1, HSPG2, HTR1F, HTR3B, HTR5A, HTR7, HTT, HYAL3, HYLS1, IARS1, IARS2, IBA57, IBSP, ICOS, IDO1, IFNLR1, IFT54, IGF2R, IGSF1, IHO1, IKZF1, IL12RB1, IL12RB2, IL15, IL17F, IL18R1, IL1A, IL1R1, IL1RN, IL2, IL20RA, IL20RB, IL2RB, IL33R, IL40, IL4I1, IL5RA, IL7R, IMMP1L, IMMP2L, IMPG1, IMPG2, ING5, INO80D, INPP4B, INPP5D, INSRR, INSYN2A, INSYN2B, INTS1, INTS6, INTU, IP6K3, IQCB1, IQCE, IQCN, IQGAP3, IRAG1, IRAK1, ITGA10, ITGA2, ITGA3, ITIH2, ITIH5, ITPR2, ITPRIPL1, IZUMO1, JADE1, JAK3, JAM3, JCAD, JHY, KANK4, KANSL1L, KASH5, KAT6A, KATNIP, KCNA1, KCNK1, KCNK10, KCNK4, KCNQ3, KHK, KIAA0319L, KIAA0408, KIAA0753, KIAA1328, KIAA1614, KIAA1671, KIF11, KIF15, KIF16B, KIF17, KIF18B, KIF20B, KIF22, KIF24, KLF17, KLHDC9, KLHL22, KLK5, KMT2A, KMT2C, KMT5B, KNDC1, KNL1, KREMEN2, KRT13, KRT78, KRT80, KRT84, L3HYPDH, L3MBTL2, LACTBL1, LAG3, LAMA1, LAMA3, LAMA4, LAMB3, LAMC3, LAMP1, LARGE2, LARP1, LARS1, LATS2, LAYN, LBP, LBR, LBX2, LCMT2, LCT, LDHD, LEMD1, LETM1, LGI2, LHX4, LIF, LIG1, LIG3, LIM2, LINGO4, LINS1, LIPC, LIPT1, LLGL1, LMAN1, LMO7, LMTK2, LONP1, LPIN1, LRATD1, LRATD2, LRFN2, LRIF1, LRIG3, LRIT2, LRRC2, LRRC56, LRRC63, LRRC66, LRRC69, LRRC7, LRRC71, LRRC8B, LRRCC1, LRRK1, LRRN4, LRTM2, LSAMP, LTBP2, LTF, LURAP1, LUZP2, LYPD4, LYST, MAGI1, MAK, MAMDC4, MANBA, MANSC4, MAP1B, MAP1S, MAP7D2, MAPT, MARCO, MAST4, MAVS, MBD1, MBD4, MBNL3, MBOAT4, MCAT, MCM10, MCM3AP, MCM9, MCTP1, MDC1, MEAK7, MEFV, MEGF11, MEGF6, MEI1, MEP1B, MEPCE, METTL4, MFAP3, MFAP4, MGAT5B, MIB2, MICOS13, MICU1, MIEF2, MIS18BP1, MITD1, MLLT11, MLXIP, MMAA, MMAB, MMS22L, MMUT, MORC3, MORN3, MOV10, MOXD1, MPDZ, MPI, MPO, MPP4, MRE11, MRGPRF, MRM3, MRNIP, MRPL19, MRPL21, MRPL24, MRPS23, MRPS27, MRPS30, MRPS31, MRPS34, MRTFA, MSH3, MSH4, MST1, MTARC2, MTBP, MTCL1, MTHFD1L, MTMR4, MTRES1, MTSS1, MVK, MYBL1, MYCBPAP, MYLK3, MYO15B, MYO18B, MYO1D, MYO1H, MYO5C, MYOCD, MYOM1, MYOM2, MYOM3, MYOZ3, MZB1, MZF1, NAF1, NAV3, NCAPD3, NCAPH, NCF4, NCKAP5, NCR1, NEDD1, NEDD4, NEDD9, NEIL2, NEIL3, NEK1, NEMF, NES, NEXMIF, NFKB1, NFX1, NGEF, NHSL1, NID2, NINL, NKPD1, NLRC5, NLRP5, NME9, NMI, NMNAT3, NNT, NOAZFP, NOBOX, NOC2L, NOC4L, NOD2, NOL10, NOXRED1, NPAT, NPFFR2, NR1D2, NRDE2, NRG1, NRK, NRP2, NRROS, NSUN2, NT5E, NTN5, NTSR1, NUAK2, NUDT17, NUGGC, NUMA1, NUP133, NUP160, NUP205, NUP210, NUP42, NUP85, NUP98, NUSAP1, NXPE3, NYAP1, ODAD1, OFD1, OGDHL, OGFOD1, OGFRL1, OMA1, OSBP2, OSBPL8, OSGEP, OSMR, OVGP1, OXCT1, OXNAD1, P3H1, P3H2, P3H3, PADI2, PALB2, PALM3, PAM, PAMR1, PAN3, PAPLN, PAPOLG, PAPPA, PAPPA2, PARD3, PARP14, PARVG, PASK, PCED1A, PDCL3, PDE4DIP, PDE9A, PDGFRB, PDK4, PDLIM5, PDS5B, PDXDC1, PDXK, PDYN, PDZD2, PELP1, PER3, PERM1, PEX1, PEX13, PEX26, PEX5, PFAS, PGCKA1, PGM3, PHACTR1, PHC1, PHEX, PHF2, PHF3, PHLDB1, PHLDB3, PHRF1, PHTF1, PIANP, PIBF1, PIGG, PIGQ, PIGR, PIGW, PIK3R5, PINK1, PITRM1, PIWIL4, PKD2, PKHD1, PKHD1L1, PKIB, PKLR, PKP3, PLA2G1B, PLA2G2E, PLA2G4A, PLA2G4D, PLA2G4F, PLAU, PLBD1, PLCD4, PLCH1, PLCXD2, PLCZ1, PLEKHB1, PLEKHG2, PLEKHH1, PLEKHS1, PLIN5, PLPP7, PLTP, PLXNB2, PLXNC1, PM20D2, PML, PMS1, PNLIP, PNPLA8, POGK, POGLUT2, POLE4, POLI, POLK, POMC, POP4, POU2AF3, PPARGC1B, PPFIA4, PPFIBP1, PPIC, PPIG, PPM1K, PPP1R13B, PPP1R16A, PPP1R26, PPP1R3A, PPP1R3F, PPP6R1, PPP6R2, PPRC1, PRAM1, PRC1, PRDM13, PRDM14, PRDM16, PREX1, PRIMPOL, PRKAG3, PRKCA, PRMT7, PROC, PRR14L, PRR19, PRSS53, PRSS55, PRSS8, PRUNE2, PSD3, PTCRA, PTGDR, PTGDR2, PTGFRN, PTGR1, PTH2R, PTPDC1, PTPN13, PTPN14, PTPN22, PTPRC, PTPRG, PTPRJ, PTPRQ, PTPRR, PUS3, PWWP3B, PXDN, PXK, PYCR3, PYGL, PYGM, QRICH2, QRSL1, QSER1, QSOX1, QTMAN, R3HCC1L, RAB3GAP1, RAB3GAP2, RABEP2, RABEPK, RABL6, RACGAP1, RAD18, RAD54L, RADX, RAG1, RAI14, RALGAPA2, RANBP3, RAPGEF1, RAPGEF3, RASGRP1, RASL11A, RASSF10, RASSF6, RBFA, RBM15, RBM19, RBM28, RBM33, RBM44, RBMS2, RBSN, RCC1L, RCCD1, RDH5, REC8, RECQL5, RELCH, RELL1, RELN, RELT, RENBP, RESF1, RETSAT, REV1, REXO1, REXO4, RFC1, RFFL, RFTN2, RFWD3, RGMB, RGS16, RGS3, RHBDD3, RHNO1, RIBC2, RIC3, RIF1, RIMBP2, RIPOR1, RIPOR3, RLF, RNASEL, RNF151, RNF17, RNF207, RNF6, RNFT2, ROBO4, RPAP1, RPGRIP1, RPP38, RPS19BP1, RRBP1, RREB1, RRP15, RRP1B, RTF2, RTL9, RUBCNL, RUSC1, RYR1, S100PBP, SACK1A, SACK1B, SACK1C, SACK1D, SACK1F, SAE1, SAMD11, SAMD4B, SAMHD1, SAXO5, SBF1, SCAP, SCGB3A2, SCML2, SCN10A, SCN4A, SCNN1G, SCYL3, SDC2, SDF2L1, SDK1, SDR42E1, SEC14L3, SEC14L5, SEC16A, SECISBP2, SELE, SELL, SEMA3B, SEMA4A, SEMA7A, SENP5, SENP6, SEPSECS, SERPINB2, SERPINB5, SERPIND1, SERPINE1, SERPINI2, SETD1B, SETX, SEZ6L, SFR1, SFTPB, SFTPD, SFXN4, SGCG, SGPP2, SGSH, SGSM1, SH3TC1, SHC3, SHLD1, SHROOM2, SHROOM3, SI, SIAE, SIAH3, SIGLEC1, SIGLEC15, SIM2, SIMC1, SIPA1L2, SKIC3, SLA2, SLAMF6, SLAMF8, SLC12A4, SLC13A2, SLC14A2, SLC15A1, SLC15A2, SLC16A14, SLC16A4, SLC16A5, SLC19A1, SLC1A5, SLC22A14, SLC22A16, SLC25A12, SLC25A24, SLC25A38, SLC25A40, SLC26A2, SLC27A6, SLC28A1, SLC2A2, SLC34A2, SLC36A1, SLC36A2, SLC37A3, SLC38A11, SLC38A6, SLC39A12, SLC39A13, SLC39A4, SLC39A8, SLC44A4, SLC44A5, SLC45A1, SLC4A11, SLC5A10, SLC5A5, SLC5A8, SLC5A9, SLC6A19, SLC6A20, SLC75A1, SLC7A1, SLC7A11, SLC8A1, SLC9A7, SLK, SLX4, SMARCA5, SMARCAL1, SMC1B, SMCO1, SMG7, SMOC2, SMPDL3B, SNX17, SNX19, SNX31, SNX8, SNX9, SOAT1, SOAT2, SORBS1, SORCS3, SORL1, SOX9, SPACA1, SPACA3, SPAG16, SPAG17, SPARCL1, SPATA4, SPATA6, SPATA6L, SPATA7, SPATC1L, SPATS2, SPDL1, SPHK1, SPHKAP, SPICE1, SPIDR, SPMIP6, SPO11, SPOCD1, SPOCK1, SPR, SPRTN, SPTB, SRCIN1, SREBF2, SREK1, SSX2IP, ST18, ST3GAL1, ST6GALNAC4, STAM, STARD13, STARD8, STAT6, STEAP3, STIL, STIM2, STING1, STK10, STK32C, STK36, STKLD1, STMN2, STOM, STOX1, STRN, STYK1, STYXL2, SUN1, SUOX, SVEP1, SVOPL, SYBU, SYCE1, SYCP1, SYCP2, SYCP2L, SYDE2, SYNE3, SYNGAP1, SYNJ2, SYNM, SYNPO2, SYNRG, SYT13, SYT16, SYT5, SYTL3, SYTL4, SYTL5, TAC1, TAC4, TAF1A, TAF1C, TAF5L, TAPBPL, TASL, TASOR, TBC1D2, TBC1D22A, TBC1D31, TBC1D9B, TBCB, TBCD, TDP2, TDRD1, TDRD12, TDRD6, TDRD9, TECPR2, TEDC1, TEKTL1, TELO2, TENM3, TENT5C, TEP1, TERB2, TERF2, TEX11, TEX14, TEX2, TEX26, TEX264, TG, TGFBR3, TGM3, THBS2, THOP1, THSD1, THSD7A, THUMPD2, TICRR, TIFAB, TIGD4, TINAGL1, TJP2, TKFC, TLE3, TLE6, TLR3, TLR7, TLR8, TMC4, TMC5, TMCO2, TMCO4, TMEM108, TMEM120B, TMEM125, TMEM130, TMEM131, TMEM132D, TMEM154, TMEM174, TMEM175, TMEM177, TMEM209, TMEM214, TMEM270, TMEM38A, TMEM38B, TMEM62, TMEM67, TMEM71, TMEM72, TMEM74B, TMEM87B, TMF1, TMPRSS15, TMPRSS9, TNFRSF11A, TNFRSF19, TNFRSF1B, TNFSF13B, TNFSF15, TNFSF8, TNN, TNNT1, TNR, TNRC18, TNRC6C, TNS3, TONSL, TOPAZ1, TOPBP1, TOR1AIP1, TOR1AIP2, TP53BP2, TP53TG5, TPD52L2, TPP1, TPR, TRAF2, TRANK1, TRAPPC11, TRAPPC12, TRAT1, TREML1, TRH, TRHDE, TRIM21, TRIM25, TRIM29, TRIM45, TRIM65, TRIM66, TRIML1, TRMT44, TROAP, TRPM4, TRPM6, TRPM8, TRPV5, TSC22D4, TSGA10IP, TSHZ2, TSLIG3C, TSPAN18, TSPAN31, TSPO, TSPOAP1, TTC12, TTC21A, TTC29, TTC3, TTC7A, TTF1, TTF2, TTLL1, TTYH2, TUBGCP3, TUBGCP6, TULP1, TUT7, TWF1, TXLNB, TYK2, UACA, UBA1, UBA7, UBAC1, UBE4A, UBXN1, UBXN10, UCHL1, UCN3, UCP2, UFL1, UMODL1, UMPS, UNC45A, UNC79, UQCRB, URB1, UROC1, USHBP1, USP28, USP30, USP36, USP42, USP43, USP44, USP45, USP50, USP6NL, USPL1, UTP20, VARS2, VAX2, VCAM1, VCAN, VCL, VGLL1, VILL, VIPR2, VIT, VPS13A, VPS4B, VRK3, VSIG1, VSIG10L, VSIG2, VSIG8, VWA5B2, VWCE, VXN, WAS, WBP4, WDCP, WDHD1, WDR11, WDR18, WDR25, WDR4, WDR41, WDR46, WDR62, WDR72, WDR76, WDR90, WDR91, WFDC2, WHAMM, WHR1, WNK1, WNK2, XDH, XKRX, XRCC2, XRN1, XYLT1, XYLT2, YBEY, YDJC, ZAR1L, ZBTB49, ZC3H12B, ZC3H12C, ZC3H3, ZC3H8, ZC3HAV1, ZCCHC14, ZCCHC2, ZCCHC4, ZCCHC8, ZDHHC16, ZDHHC24, ZFAND2A, ZFAT, ZFC3H1, ZFPL1, ZFPM2, ZFYVE16, ZFYVE19, ZFYVE26, ZFYVE28, ZGLP1, ZHX3, ZMAT1, ZMAT4, ZMPSTE24, ZMYM5, ZMYND12, ZMYND15, ZMYND19, ZNF185, ZNF219, ZNF236, ZNF263, ZNF366, ZNF395, ZNF407, ZNF408, ZNF438, ZNF445, ZNF446, ZNF516, ZNF541, ZNF592, ZNF638, ZNF687, ZNF711, ZNF750, ZNF777, ZNF786, ZNF791, ZNF804A, ZNF804B, ZNF831, ZNF839, ZNHIT2, ZNHIT6, ZP2, ZRANB3, ZSCAN20, ZSCAN25, ZW10
Column: mmc6.xlsx-Table_S5-Unnamed_45

Genes (1771): A2M, A4GNT, AARS2, ABCA12, ABCB10, ABCC8, ABHD15, ABHD16B, ABI3BP, ABRAXAS2, ACAD9, ACADS, ACAN, ACAP2, ACAP3, ACOD1, ACOT11, ACOT6, ACP3, ACP5, ACR, ACSBG2, ACSF3, ACTMAP, ACTR5, ADAD1, ADAD2, ADAM2, ADAM23, ADAM32, ADAM33, ADAM8, ADAMTS1, ADAMTS14, ADAMTS4, ADAMTSL2, ADAT1, ADCK5, ADCY10, ADCYAP1R1, ADGRA2, ADGRD1, ADGRE1, ADGRF5, ADGRG2, ADGRG3, ADGRG6, ADGRL4, ADH4, ADHFE1, ADK, ADNP2, ADTRP, AEBP1, AFF2, AFF3, AFM, AGMO, AGR2, AGRN, AGXT2, AHSG, AIP, AK8, AKAP1, AKAP12, AKAP3, AKAP6, AKAP9, AKNA, ALDH18A1, ALDH3A1, ALG12, ALPK3, ALPL, AMHR2, AMPH, ANAPC1, ANGEL1, ANGEL2, ANGPTL7, ANK1, ANKLE2, ANKMY2, ANKRD24, ANKRD33B, ANKRD40, ANKRD53, ANKS1A, ANLN, ANO2, ANO6, ANPEP, AOPEP, AP1AR, AP5Z1, APAF1, APBB1IP, APBB3, APEH, APEX2, APOB, APOH, APPL2, APRT, AQP8, AQR, AR, ARHGAP17, ARHGAP20, ARHGAP21, ARHGAP29, ARHGAP30, ARHGAP32, ARHGEF11, ARHGEF12, ARHGEF17, ARHGEF25, ARID1B, ARID3A, ARID4B, ARMC2, ARMC9, ARNT, ARSK, ART1, ART3, ART4, ARVCF, ASAP1, ASB1, ASB10, ASB14, ASB17, ASH1L, ASRGL1, ASTE1, ASXL1, ATAD2, ATAD2B, ATE1, ATF1, ATF7IP, ATF7IP2, ATG2B, ATM, ATP10B, ATP12A, ATP13A4, ATP23, ATP6AP1, ATP7A, AURKA, AUTS2, AWAT2, AXL, AZIN2, B3GALT5, B4GALNT3, B4GALT1, B4GALT4, BAG4, BAG6, BAIAP3, BAK1, BAZ1A, BCAR3, BCDIN3D, BCL9, BCOR, BCR, BDKRB2, BDP1, BEST3, BFSP1, BICD2, BICDL1, BLTP3A, BMAL2, BMP2K, BMPER, BNC1, BOD1L1, BPI, BPIFB1, BPNT1, BPTF, BRD1, BRD10, BRICD5, BSN, BTG4, BTN1A1, BUB1, BUD13, C10orf71, C10orf90, C11orf87, C14orf39, C14orf93, C16orf46, C19orf38, C1QB, C1QBP, C1orf116, C1orf198, C1orf94, C21orf58, C2CD3, C2orf69, C2orf72, C4BPA, C5, C5orf63, C6, C6orf136, C8B, C8orf33, CA14, CA2, CA9, CABYR, CACNA1E, CACNG5, CACNG6, CAGE1, CALD1, CALHM1, CALHM2, CAMK4, CAMSAP1, CAMTA2, CAPN10, CAPN15, CAPN5, CARMIL2, CARNS1, CASKIN2, CASP6, CASQ2, CASS4, CATSPER4, CATSPERB, CATSPERD, CBLC, CBR4, CBX2, CCDC112, CCDC148, CCDC154, CCDC175, CCDC181, CCDC184, CCDC38, CCDC39, CCDC40, CCDC51, CCDC63, CCDC68, CCDC73, CCDC80, CCDC86, CCDC88B, CCDC88C, CCL17, CCNA1, CCP110, CCRL2, CCSER2, CD109, CD164, CD22, CD2AP, CD40, CD48, CD5, CD63, CDC25C, CDC42BPB, CDC6, CDCA2, CDCA7L, CDH1, CDH17, CDH19, CDH4, CDHR2, CDHR3, CDK5RAP2, CDON, CDR2L, CELA1, CENATAC, CENPC, CEP104, CEP126, CEP128, CEP131, CEP164, CEP290, CEP44, CEP63, CEP68, CEP70, CEP89, CFAP100, CFAP126, CFAP157, CFAP20DC, CFAP251, CFAP43, CFAP52, CFAP53, CFAP61, CFAP65, CFI, CFLAR, CFTR, CHAD, CHAF1A, CHAT, CHD1L, CHD5, CHDH, CHFR, CHID1, CHLSN, CHMP7, CHRD, CHRNB3, CHST12, CKAP2L, CLCN7, CLEC4E, CLEC4F, CLGN, CLIP3, CLMN, CLPB, CLSTN1, CMBL, CMKLR1, CNDP1, CNGB1, CNKSR1, CNNM3, CNOT12, CNTNAP4, CNTRL, CNTROB, COBL, COBLL1, COG1, COL12A1, COL14A1, COL15A1, COL16A1, COL18A1, COL19A1, COL1A2, COL22A1, COL23A1, COL24A1, COL4A2, COL4A6, COL5A2, COL6A6, COL8A1, COMMD3, COPG1, CORIN, CORO1A, CPAP, CPB2, CPD, CPED1, CPT2, CPZ, CRAMP1, CREB3, CRH, CRLS1, CROT, CRPPA, CRTAM, CRX, CRYBG1, CRYBG2, CRYBG3, CSF1R, CSF3R, CSN2, CSTPP1, CTSO, CTSS, CTTNBP2NL, CUBN, CWC25, CWF19L2, CYP17A1, CYP1A1, CYP24A1, CYP4F22, CYP4V2, CYP7B1, CYREN, DAB1, DAGLB, DAP3, DARS2, DBH, DBI, DBNDD2, DCHS2, DCK, DCLK2, DCLRE1A, DCST1, DCSTAMP, DDAH1, DDIAS, DDR2, DDRGK1, DDX18, DDX20, DDX27, DDX4, DDX60, DENND10, DENND1C, DENND2A, DEPDC5, DEPDC7, DGAT1, DGKH, DGKI, DHRS1, DHX34, DHX37, DHX57, DIAPH2, DIDO1, DIPK2B, DISP2, DKK2, DLEC1, DLGAP5, DLL1, DMP1, DMRT3, DMRTA1, DMXL1, DNAAF11, DNAAF5, DNAAF9, DNAI2, DNAJB4, DNMBP, DNTTIP2, DOCK1, DOCK2, DOK1, DOP1B, DPEP1, DPH7, DQX1, DRC5, DRC7, DRC9, DRD1, DRP2, DSC2, DSC3, DSCC1, DSG3, DTHD1, DTNBP1, DUOX2, DXO, DYDC2, DYNC1I1, DYNC2I1, DYRK3, DYSF, DZIP3, E2F7, EARS2, ECHS1, ECM1, ECSIT, EDRF1, EEPD1, EFCAB5, EFCAB6, EFCAB7, EGF, EGFLAM, EHBP1L1, EHD4, EHMT1, EIF2AK2, EIF2AK3, EIF2AK4, EIF2B4, EIF4EBP1, EIF5B, ELAC2, ELANE, ELF4, ELMOD1, ELN, ELP4, EME1, EMILIN1, EMILIN2, EML4, ENOX1, ENPP3, ENTREP3, EP300, EPB42, EPG5, EPHB6, EPOR, EPRS1, EPS15, EPS8L1, EPS8L3, ERAL1, ERCC6, ERCC6L, ERI2, ERICH3, ERO1A, ESCO1, ESPL1, ESYT2, ETAA1, ETNPPL, ETV2, EVC, EXO1, EXOC8, EXOSC5, F10, F5, F8, FAAP100, FABP1, FABP6, FADS2, FAM114A1, FAM117A, FAM120B, FAM124A, FAM131C, FAM135B, FAM13A, FAM151A, FAM162A, FAM184B, FAM194C, FAM20C, FAM227A, FAM227B, FAM3B, FAM81B, FAN1, FANCC, FANCD2, FANCE, FANCG, FARS2, FASN, FASTKD1, FASTKD2, FASTKD4, FAT2, FBH1, FBN2, FBXO42, FBXO5, FCER1A, FCSK, FDXR, FER1L6, FEZ1, FFAR2, FGA, FGD5, FGFRL1, FH, FHOD1, FIGNL2, FLAD1, FLT1, FMOD, FNDC1, FNDC8, FOXH1, FOXO4, FRAS1, FREM2, FRMD4B, FRMD8, FRY, FSD2, FSHR, GAA, GAB1, GAB3, GABRE, GABRQ, GALC, GALNT6, GANAB, GANC, GAREM2, GARIN3, GAS2L2, GAS6, GASK1A, GATB, GBA2, GCC2, GCK, GCNT4, GDF15, GDF9, GDPD3, GEMIN4, GEMIN5, GEMIN8, GEN1, GET1, GFAP, GFI1, GLB1L, GLE1, GLI3, GLMP, GLT1D1, GLTPD2, GMEB2, GNL1, GNPAT, GNRHR, GOLGA3, GOLGA4, GOLGB1, GOLIM4, GP6, GPANK1, GPAT2, GPIHBP1, GPNMB, GPR152, GPR153, GPR17, GPR183, GPR37, GPR55, GPR65, GPRC5C, GPRIN3, GPT, GRAMD1B, GRAMD1C, GRAMD2B, GRHL3, GRWD1, GSE1, GSN, GSTCD, GSX2, GTF2IRD1, GTF3C1, GTF3C3, GTF3C5, GTPBP4, GUCA1B, GUCA2B, GUCY2D, HAAO, HABP4, HADHA, HAND1, HAPLN3, HDAC6, HEATR3, HEATR9, HECW1, HEG1, HELB, HELZ, HFM1, HGFAC, HIBCH, HIVEP3, HMGCR, HMOX2, HNRNPH1, HPD, HR, HRH3, HSD17B1, HSPG2, HTR1F, HTR3B, HTR5A, HTR7, HTT, HYAL3, HYLS1, IARS1, IARS2, IBA57, IBSP, ICOS, IDO1, IFNLR1, IFT54, IGF2R, IGSF1, IHO1, IKZF1, IL12RB1, IL12RB2, IL15, IL17F, IL18R1, IL1A, IL1R1, IL1RN, IL2, IL20RA, IL20RB, IL2RB, IL33R, IL40, IL4I1, IL5RA, IL7R, IMMP1L, IMMP2L, IMPG1, IMPG2, ING5, INO80D, INPP4B, INPP5D, INSRR, INSYN2A, INSYN2B, INTS1, INTS6, INTU, IP6K3, IQCB1, IQCE, IQCN, IQGAP3, IRAG1, IRAK1, ITGA10, ITGA2, ITGA3, ITIH2, ITIH5, ITPR2, ITPRIPL1, IZUMO1, JADE1, JAK3, JAM3, JCAD, JHY, KANK4, KANSL1L, KASH5, KAT6A, KATNIP, KCNA1, KCNK1, KCNK10, KCNK4, KCNQ3, KHK, KIAA0319L, KIAA0408, KIAA0753, KIAA1328, KIAA1614, KIAA1671, KIF11, KIF15, KIF16B, KIF17, KIF18B, KIF20B, KIF22, KIF24, KLF17, KLHDC9, KLHL22, KLK5, KMT2A, KMT2C, KMT5B, KNDC1, KNL1, KREMEN2, KRT13, KRT78, KRT80, KRT84, L3HYPDH, L3MBTL2, LACTBL1, LAG3, LAMA1, LAMA3, LAMA4, LAMB3, LAMC3, LAMP1, LARGE2, LARP1, LARS1, LATS2, LAYN, LBP, LBR, LBX2, LCMT2, LCT, LDHD, LEMD1, LETM1, LGI2, LHX4, LIF, LIG1, LIG3, LIM2, LINGO4, LINS1, LIPC, LIPT1, LLGL1, LMAN1, LMO7, LMTK2, LONP1, LPIN1, LRATD1, LRATD2, LRFN2, LRIF1, LRIG3, LRIT2, LRRC2, LRRC56, LRRC63, LRRC66, LRRC69, LRRC7, LRRC71, LRRC8B, LRRCC1, LRRK1, LRRN4, LRTM2, LSAMP, LTBP2, LTF, LURAP1, LUZP2, LYPD4, LYST, MAGI1, MAK, MAMDC4, MANBA, MANSC4, MAP1B, MAP1S, MAP7D2, MAPT, MARCO, MAST4, MAVS, MBD1, MBD4, MBNL3, MBOAT4, MCAT, MCM10, MCM3AP, MCM9, MCTP1, MDC1, MEAK7, MEFV, MEGF11, MEGF6, MEI1, MEP1B, MEPCE, METTL4, MFAP3, MFAP4, MGAT5B, MIB2, MICOS13, MICU1, MIEF2, MIS18BP1, MITD1, MLLT11, MLXIP, MMAA, MMAB, MMS22L, MMUT, MORC3, MORN3, MOV10, MOXD1, MPDZ, MPI, MPO, MPP4, MRE11, MRGPRF, MRM3, MRNIP, MRPL19, MRPL21, MRPL24, MRPS23, MRPS27, MRPS30, MRPS31, MRPS34, MRTFA, MSH3, MSH4, MST1, MTBP, MTCL1, MTHFD1L, MTMR4, MTRES1, MTSS1, MVK, MYBL1, MYCBPAP, MYLK3, MYO15B, MYO18B, MYO1D, MYO1H, MYO5C, MYOCD, MYOM1, MYOM2, MYOM3, MYOZ3, MZB1, MZF1, NAF1, NAV3, NCAPD3, NCAPH, NCF4, NCKAP5, NCR1, NEDD1, NEDD4, NEDD9, NEIL2, NEIL3, NEK1, NEMF, NES, NEXMIF, NFKB1, NFX1, NGEF, NHSL1, NID2, NINL, NKPD1, NLRC5, NLRP5, NME9, NMI, NMNAT3, NNT, NOAZFP, NOBOX, NOC2L, NOC4L, NOD2, NOL10, NOXRED1, NPAT, NPFFR2, NR1D2, NRDE2, NRG1, NRK, NRP2, NRROS, NSUN2, NT5E, NTN5, NTSR1, NUAK2, NUDT17, NUGGC, NUMA1, NUP133, NUP160, NUP205, NUP210, NUP42, NUP85, NUP98, NUSAP1, NXPE3, NYAP1, ODAD1, OFD1, OGDHL, OGFOD1, OGFRL1, OMA1, OSBP2, OSBPL8, OSGEP, OSMR, OVGP1, OXCT1, OXNAD1, P3H1, P3H2, P3H3, PADI2, PALB2, PALM3, PAM, PAMR1, PAN3, PAPLN, PAPOLG, PAPPA, PAPPA2, PARD3, PARP14, PARVG, PASK, PCED1A, PDCL3, PDE4DIP, PDE9A, PDGFRB, PDK4, PDLIM5, PDS5B, PDXDC1, PDXK, PDYN, PDZD2, PELP1, PER3, PERM1, PEX1, PEX13, PEX26, PEX5, PFAS, PGCKA1, PGM3, PHACTR1, PHC1, PHEX, PHF2, PHF3, PHLDB1, PHLDB3, PHRF1, PHTF1, PIANP, PIBF1, PIGG, PIGQ, PIGR, PIGW, PIK3R5, PINK1, PITRM1, PIWIL4, PKD2, PKHD1, PKHD1L1, PKIB, PKLR, PKP3, PLA2G1B, PLA2G2E, PLA2G4A, PLA2G4D, PLA2G4F, PLAU, PLBD1, PLCD4, PLCH1, PLCXD2, PLCZ1, PLEKHB1, PLEKHG2, PLEKHH1, PLEKHS1, PLIN5, PLPP7, PLTP, PLXNB2, PLXNC1, PM20D2, PML, PMS1, PNLIP, PNPLA8, POGK, POGLUT2, POLE4, POLI, POLK, POMC, POP4, POU2AF3, PPARGC1B, PPFIA4, PPFIBP1, PPIC, PPIG, PPM1K, PPP1R13B, PPP1R16A, PPP1R26, PPP1R3A, PPP1R3F, PPP6R1, PPP6R2, PPRC1, PRAM1, PRC1, PRDM13, PRDM14, PRDM16, PREX1, PRIMPOL, PRKAG3, PRKCA, PRMT7, PROC, PRR14L, PRR19, PRRC2B, PRSS53, PRSS55, PRSS8, PRUNE2, PSD3, PTCRA, PTGDR, PTGDR2, PTGFRN, PTGR1, PTH2R, PTPDC1, PTPN13, PTPN14, PTPN22, PTPRC, PTPRG, PTPRJ, PTPRQ, PTPRR, PUS3, PWWP3B, PXDN, PXK, PYCR3, PYGL, PYGM, QRICH2, QRSL1, QSER1, QSOX1, QTMAN, R3HCC1L, RAB3GAP1, RAB3GAP2, RABEP2, RABEPK, RABL6, RACGAP1, RAD18, RAD54L, RADX, RAG1, RAI14, RALGAPA2, RANBP3, RAPGEF1, RAPGEF3, RASGRP1, RASL11A, RASSF10, RASSF6, RBFA, RBM15, RBM19, RBM28, RBM33, RBM44, RBMS2, RBSN, RCC1L, RCCD1, RDH5, REC8, RECQL5, RELCH, RELL1, RELN, RELT, RENBP, RESF1, RETSAT, REV1, REXO1, REXO4, RFC1, RFFL, RFTN2, RFWD3, RGMB, RGS16, RGS3, RHBDD3, RHNO1, RIBC2, RIC3, RIF1, RIMBP2, RIPOR1, RIPOR3, RLF, RNASEL, RNF151, RNF17, RNF207, RNF6, RNFT2, ROBO4, RPAP1, RPGRIP1, RPP38, RPS19BP1, RRBP1, RREB1, RRP15, RRP1B, RTF2, RTL9, RUBCNL, RUSC1, RYR1, S100PBP, SACK1A, SACK1B, SACK1C, SACK1D, SACK1F, SAE1, SAMD11, SAMD4B, SAMHD1, SAXO5, SBF1, SCAP, SCGB3A2, SCML2, SCN10A, SCN4A, SCNN1G, SCYL3, SDC2, SDF2L1, SDK1, SDR42E1, SEC14L3, SEC14L5, SEC16A, SECISBP2, SELE, SELL, SEMA3B, SEMA4A, SEMA7A, SENP5, SENP6, SEPSECS, SERPINB2, SERPINB5, SERPIND1, SERPINE1, SERPINI2, SETD1B, SETX, SEZ6L, SFR1, SFTPB, SFTPD, SFXN4, SGCG, SGPP2, SGSH, SGSM1, SH3TC1, SHC3, SHLD1, SHROOM2, SHROOM3, SI, SIAE, SIAH3, SIGLEC1, SIGLEC15, SIM2, SIMC1, SIPA1L2, SKIC3, SLA2, SLAMF6, SLAMF8, SLC12A4, SLC13A2, SLC14A2, SLC15A1, SLC15A2, SLC16A14, SLC16A4, SLC16A5, SLC19A1, SLC1A5, SLC22A14, SLC22A16, SLC25A12, SLC25A24, SLC25A38, SLC25A40, SLC26A2, SLC27A6, SLC28A1, SLC2A2, SLC34A2, SLC36A1, SLC36A2, SLC37A3, SLC38A11, SLC38A6, SLC39A12, SLC39A13, SLC39A4, SLC39A8, SLC44A4, SLC44A5, SLC45A1, SLC4A11, SLC5A10, SLC5A5, SLC5A8, SLC5A9, SLC6A19, SLC6A20, SLC75A1, SLC7A1, SLC7A11, SLC8A1, SLC9A7, SLK, SLX4, SMARCA5, SMARCAL1, SMC1B, SMCO1, SMG7, SMOC2, SMPDL3B, SNX17, SNX19, SNX31, SNX8, SNX9, SOAT1, SOAT2, SORBS1, SORCS3, SORL1, SOX9, SPACA1, SPACA3, SPAG16, SPAG17, SPARCL1, SPATA4, SPATA6, SPATA6L, SPATA7, SPATC1L, SPATS2, SPDL1, SPHK1, SPHKAP, SPICE1, SPIDR, SPMIP6, SPO11, SPOCD1, SPOCK1, SPR, SPRTN, SPTB, SRCIN1, SREBF2, SREK1, SSX2IP, ST18, ST3GAL1, ST6GALNAC4, STAM, STARD13, STARD8, STAT6, STEAP3, STIL, STIM2, STING1, STK10, STK32C, STK36, STKLD1, STMN2, STOM, STOX1, STRN, STYK1, SUN1, SUOX, SVEP1, SVOPL, SYBU, SYCE1, SYCP1, SYCP2, SYCP2L, SYDE2, SYNE3, SYNGAP1, SYNJ2, SYNM, SYNPO2, SYNRG, SYT13, SYT16, SYT5, SYTL3, SYTL4, SYTL5, TAC1, TAC4, TAF1A, TAF1C, TAF5L, TAPBPL, TASL, TASOR, TBC1D2, TBC1D22A, TBC1D31, TBC1D9B, TBCB, TBCD, TDP2, TDRD1, TDRD12, TDRD6, TDRD9, TECPR2, TEDC1, TEKTL1, TELO2, TENM3, TENT5C, TEP1, TERB2, TERF2, TEX11, TEX14, TEX2, TEX26, TEX264, TG, TGFBR3, TGM3, THBS2, THOP1, THSD1, THSD7A, THUMPD2, TICRR, TIFAB, TIGD4, TINAGL1, TJP2, TKFC, TLE3, TLE6, TLR3, TLR7, TLR8, TMC4, TMC5, TMCO2, TMCO4, TMEM108, TMEM120B, TMEM125, TMEM130, TMEM131, TMEM132D, TMEM154, TMEM174, TMEM175, TMEM177, TMEM209, TMEM214, TMEM270, TMEM38A, TMEM38B, TMEM62, TMEM67, TMEM71, TMEM72, TMEM74B, TMEM87B, TMF1, TMPRSS15, TMPRSS9, TNFRSF11A, TNFRSF19, TNFRSF1B, TNFSF13B, TNFSF15, TNFSF8, TNN, TNNT1, TNR, TNRC18, TNRC6C, TNS3, TONSL, TOPAZ1, TOPBP1, TOR1AIP1, TOR1AIP2, TP53BP2, TP53TG5, TPD52L2, TPP1, TPR, TRAF2, TRANK1, TRAPPC11, TRAPPC12, TRAT1, TREML1, TRH, TRHDE, TRIM21, TRIM25, TRIM29, TRIM45, TRIM65, TRIM66, TRIML1, TRMT44, TROAP, TRPM4, TRPM6, TRPM8, TRPV5, TSC22D4, TSGA10IP, TSHZ2, TSLIG3C, TSPAN18, TSPAN31, TSPO, TSPOAP1, TTC12, TTC21A, TTC29, TTC3, TTC7A, TTF1, TTF2, TTLL1, TTYH2, TUBGCP3, TUBGCP6, TULP1, TUT7, TWF1, TXLNB, TYK2, UACA, UBA1, UBA7, UBAC1, UBE4A, UBXN1, UBXN10, UCHL1, UCN3, UCP2, UFL1, UMODL1, UMPS, UNC45A, UNC79, UQCRB, URB1, UROC1, USHBP1, USP28, USP30, USP36, USP42, USP43, USP44, USP45, USP50, USP6NL, USPL1, UTP20, VARS2, VAX2, VCAM1, VCAN, VCL, VGLL1, VILL, VIPR2, VIT, VPS13A, VPS4B, VRK3, VSIG1, VSIG10L, VSIG2, VSIG8, VWA5B2, VWCE, VXN, WAS, WBP4, WDCP, WDHD1, WDR11, WDR18, WDR25, WDR4, WDR41, WDR46, WDR62, WDR72, WDR76, WDR90, WDR91, WFDC2, WHAMM, WHR1, WNK1, WNK2, XDH, XKRX, XRCC2, XRN1, XYLT1, XYLT2, YBEY, YDJC, ZAR1L, ZBTB49, ZC3H12B, ZC3H12C, ZC3H3, ZC3H8, ZC3HAV1, ZCCHC14, ZCCHC2, ZCCHC4, ZCCHC8, ZDHHC16, ZDHHC24, ZFAND2A, ZFAT, ZFC3H1, ZFPL1, ZFPM2, ZFYVE16, ZFYVE19, ZFYVE26, ZFYVE28, ZGLP1, ZHX3, ZMAT1, ZMAT4, ZMPSTE24, ZMYM5, ZMYND12, ZMYND15, ZMYND19, ZNF185, ZNF219, ZNF236, ZNF263, ZNF366, ZNF395, ZNF407, ZNF408, ZNF438, ZNF445, ZNF446, ZNF516, ZNF541, ZNF592, ZNF638, ZNF687, ZNF711, ZNF750, ZNF777, ZNF786, ZNF791, ZNF804A, ZNF804B, ZNF831, ZNF839, ZNHIT2, ZNHIT6, ZP2, ZRANB3, ZSCAN20, ZSCAN25, ZW10
Column: mmc6.xlsx-Table_S5-Unnamed_46

Paper: PMC8980745 (part 20 of 35)
